Paper: PMC3804941
Source: Rummagene, which extracts columns of genes from supplementary tables. Genes are given as human symbols even where the study used another organism, and not in the table's order.

Column: supp_jem.20122709_JEM_20122709_TableS1.xlsx-Suppl_Table_1B-180_genes_by_ES-Table_S1_B_180_significantly_overexpressed_genes_during_AR_when_combining_effect_sizes_at_FDR_20
Caption: Supplemental Material
Genes (179): CD3E HLA-G STAB1 PSMB9 NNMT CD7 NPM3 F13A1 SERPINH1 IRF3 FZD2 SCG2 GBP1 IL2RG CCL3 POU5F1 MX2 CDKN1A POLR2A NKG7 KRT17 HSPA6 LEF1 CD6 IL2RB WRN ARHGDIB CD44 CORO1A PHLDA2 ZNF202 MDK TNFRSF1A GZMA TFAP2C IRF1 TCF7 TMPO BIRC5 TNF PLCB2 BASP1 SLC7A5 AIF1 HLA-DQB1 MYBL1 FUT8 RAB27A EFEMP2 POLR3D BTG1 PHF14 CDC7 ITGB7 ARPC1B STAT1 HLA-DMA ADAMTS3 PIM2 TK1 LCK MAP4K1 CTSE IFITM3 CXCL10 CD48 WDHD1 ITGB2 GBP2 FCGBP BRMS1 SH2D2A TGFB3 IL10RA TLE3 HLA-E CXCR4 SPINT2 MMP9 IRF4 BTN3A2 IRAG2 CCL13 RPS2 CKS2 ADAM19 LOXL2 AIM2 PLCG1 BST2 TCF4 RAC2 GZMK EPHA1 HLA-F DDB2 TNFRSF9 PLA2G7 RPL13 ABCC1 ARHGAP4 TWIST1 PTPRCAP NCF4 RCN1 PSME1 PML INPP5D CDC20 CCR2 CSF3R TNFRSF14 KRT19 NELL2 VAMP5 ASIC1 ICAM1 THEMIS2 MYO1F IKBKE POLA2 EHD1 CD53 STK10 LGALS9 EZH2 DDX23 PISD RGS10 ELF4 CD2 CASP4 UPP1 DMC1 PRKCQ TNFRSF1B MAP3K11 PLEK MARCKS POLE2 PRKD2 UCP2 SEPTIN6 FOXM1 TBCC APBA3 CXCL9 RUNX3 HLA-A BBC3 GZMM FCER1G NBL1 MAN2B1 ADAM8 TMSB10 CD3D DDX11 CLK3 MCM5 TAP1 TNFAIP2 PLAUR CD28 ATF5 PTPRC NUP210 IRF5 DTYMK BATF CD8A DLG3 CD14 IL15RA ZAP70 HPS1 HLA-DOA CX3CR1 ISG20

Column: supp_jem.20122709_JEM_20122709_TableS1.xlsx-Suppl_Table_1C-1772_genes-Table_S1_C_1_772_significantly_overexpressed_genes_during_AR_when_combining_p-values_at_FDR_20
Caption: Supplemental Material
Genes (895): ZNF221 TBL1X IL4R CETN1 NBPF1 GMFG RGS10 DDX23 PRC1 MAPK10 TRIM26 IRF5 FMNL1 CFB C1QA PTPRC COL7A1 LTB4R HCST CD14 FLVCR1 IGSF6 DOT1L IL17REL ARHGAP45 H2AB2 CD38 SGK3 PRRC1 IL4 CCND2 UBE2S ITGB2 COL6A2 GZMB RARRES1 SF3B3 CHRNA5 BAX ANXA8L1 PNOC CLIP3 FGFR2 FAM149B1 ATP5MGL HGS ARHGEF2 MED17 ACTB RFTN1 ITSN2 PCDHGC3 GLI1 LGALS9 MICAL3 TAS2R9 IFNA6 JUND DCBLD2 TRAF2 CCR7 TNF RSF1 LY86 PSME2 PTPRN CCL4 FANCM FRMD7 RCC1 TGM6 ZNF24 GRAMD1B NELL1 COL2A1 TRIB1 CASP8 COPG1 TRB GALNS CD163 PLA1A TGDS KMT2D TG SH3PXD2A PTBP1 RASSF7 TNFRSF25 RUNX1 ARHGAP4 NACC1 THBD DOLPP1 ABCD4 GPR171 OS9 PML CHD3 EMILIN1 APOBEC3G SLC25A27 FOXB1 ICAM2 CDK10 HLA-DQA1 SRRM2 RGL2 SRC CD7 ARHGDIB MED23 CD48 PSME1 GPR50 CD6 SRCAP PCDHGB4 BIRC5 ZNF101 HUWE1 FKBP11 UBA7 PLEK CD2 EVI2A PDE4C SLCO2B1 ITPR3 INSL4 POFUT1 NCOR2 PTPN11 ISG20 CPS1 CTSH STIMATE FCGR2B TOP3A ZKSCAN1 POU2AF1 MTHFD1L PTOV1 NACAD HMGA1 LEF1 LCK SMG6 N4BP2 MAZ TENT4B ETV7 H2AP PBRM1 RAB29 DNAJC4 KISS1 TPH1 CDK18 PLAAT4 TARP MAGEA9 LRRC8B PSMB9 SFT2D2 TOP3B FCER1G APH1B GUCA2B ZNF33A HNRNPAB GLOD4 NCF1 NELL2 RELB TRIM21 DCLK1 CLCN7 IL12RB1 TRPM1 TAPBPL CIITA NASP TBC1D2B GSTT4 CXCR3 COL6A3 PCDHB1 RPLP1 GRK2 MAGEA6 BTN3A1 RPSA LIPE CDC20 SDK2 SH3BP1 IRF7 TBX1 IL37 TNFRSF14 FGL2 IL27RA VSIG4 FAIM2 NCKAP1L PXN CASP4 IFNG RMND1 TRAF3IP2 PPP1R9A NKG7 SERPINH1 PRMT2 LCT STAB1 BIRC3 LMNA EN2 NDC80 PTPRZ1 MAP2K5 DGKE CEP55 CD53 IL13 LAX1 SELPLG GDPD5 CCL5 NOP56 MAP4K1 RAB31 KDM5A SLC38A6 PIP4K2A RADX PSMB10 KIF5C GPR18 MYO1A USH2A CLIC1 CHRNE JMJD6 GZMK BTN3A3 CALB2 RGS16 SNTG2 GIP MAMDC4 TEAD4 CD79A ULK1 GP2 TRADD RPS6KA1 ENTPD1 OSBPL7 TSPO2 TLR2 WIPF1 NOP16 LYL1 GML KCNK3 INIP DGKB PYY DNAJC6 CSPG4 CD180 ZNRF4 EEF2 WARS1 CSF2RB SEMA3A HLA-F VAV1 PRKD2 RAPGEF6 PCLAF HK3 TWF2 NECAB3 MAST1 CYP2C19 ZNF646 RBM42 IRGC TACC3 SRSF10 MOXD1 MDK PRKCB PTTG1 ISG15 IFT54 SPOUT1 PAAF1 STX11 FRMD1 R3HCC1 KCNJ5 SPAG11B TRA NKX2-1 IL18BP STK10 TP53TG5 MYC MRTFA IL15RA RBL1 ERP44 ARPC1B TICAM1 PPRC1 PLCB2 GFI1 AKT2 RXRG TUBGCP4 LTK ACSL5 RAP2A SERPING1 CNP CD8B SLCO2A1 BTN3A2 CLDN18 ANKRD11 TULP2 CD44 RUNX3 ZBTB40 PAGE1 ADA MATK CDHR1 SEMA4D FPR1 HAS1 SP140 SH2D2A CD3D CCT8L2 SORL1 LRRN4 HOXD10 FZD2 RGP1 S100G XRCC2 NR0B2 BIVM TBCB CHN1 DHX9 BATF NAIP XPO6 HLA-B GREM1 BMP8B ELOVL6 DAZ4 SNCB H1-10 ACHE TMEM151B APOE PPAN-P2RY11 ARHGEF1 P2RX7 HLA-DMA NFKBIE HMG20B MCM7 SYT1 RABL3 THEMIS2 PPEF2 RHOG CD300A STX2 B2M ARL4C CCL17 KLK3 MAP2K7 H2AC16 CFD UEVLD IGF2 DOCK2 DDX11 TSBP1 CD22 MED12 HCLS1 AOAH SPEF1 CYP1A1 TYMP PSTPIP1 ECPAS GTPBP1 PTPRH NHERF1 PNRC1 IRF3 TCOF1 CHD4 NNMT IL10RA CSNK1E LRIT1 EPHA2 CXCL10 ZNF674 HPX DRD3 NPPA APOBEC3C SSX5 IFI30 TRANK1 KIFC1 TNFSF13B IGL N4BP2L1 LCE2B IFIT3 IDUA IDO1 TOP1MT STK26 DCLRE1B KIAA0513 TFAP2B UBXN2A ITGB7 UBE2L6 RRP1 ALAS2 TUBB TMSB4X MAPK12 RAD54L ADAMTS3 MICAL1 AIF1 PTPN18 ZNF180 AQP6 CSF1R APOBEC3F CFH COL16A1 HTT CTDSPL2 PAFAH1B3 FOXM1 DAPK3 HLA-DPA1 PREX1 UNKL PPP1R12B RIPOR2 GBX1 APOC1 ENSA SERP1 RBMXL2 GPR75 UCKL1 FAM13B ASMT TMC6 CSK MTNR1B KRT75 VAMP5 TAPBP PLCG2 FNBP1 FGF18 KRT6C PTPN7 TESPA1 P2RY10 DNPH1 GOLM1 IL2RB STXBP5L RAC2 PITPNC1 IL17RA CD27 VCAN S1PR1 KRT17 SOX4 FSTL4 FOXG1 IFNA10 CD86 ARPC2 IRF4 IL32 PDE6D ANKRD34C SLC14A2 SLC12A5 LAT TNFRSF9 CMPK1 TNFAIP3 NR1I2 AP3B2 ADD1 BBC3 TPTE2 CLEC2D TNK2 TNFRSF1A H2AC4 TNP2 BRINP2 CD52 ARPC4 AQP5 NME6 LCP1 PDE10A DUSP2 LSP1 CRACDL KSR1 CBLB IER2 PPID CEACAM20 RPL36A KANK3 ADAM17 POLR2A ZNF66 HLA-DRA GPLD1 TCF25 MYO7A ADAM15 SCO2 H2AC18 CD74 C1QB AHCYL1 IKZF1 KIAA2013 FANCA GBP2 HLA-A BASP1 S100A4 TRG ZNF431 MMP16 LTA ATP2B4 LGALS2 CYP11B1 PPP6R1 STAT1 CR1 TEX264 CASK IFI6 TGM2 GADD45B HEMK1 PPA2 CFAP300 FKBP15 COL11A2 IL3RA NFRKB NUP210 SKI LILRA1 ZNF510 KIAA0825 VENTX IRF1 HARBI1 KIF21B LFNG NIPAL3 CLEC10A LILRB4 INHA ATP1A2 RAMP3 DDB2 CLSTN3 RAB27A HOXB3 UFM1 LLGL1 CHKA AIM2 MYH15 NUDT4 DDX49 ID1 ZNF785 NCBP1 SOCS1 PLEKHO2 NUSAP1 TRAF3IP3 MAP3K11 FCMR PPHLN1 CEP250 PTPRCAP KIF16B ZBTB48 VAMP4 PRKCH PTCH1 TUBA1B SYK PNPLA2 SLA ITGA5 TOMM22 CNTF DEF6 NDST3 SRRD APLNR TNFAIP2 ABCC8 ADRA1A RIN1 TRAF1 FPR3 CCR5 LST1 LIMA1 GRIK2 F13A1 MAN2B1 IL10 NLN SLC2A1 HLA-DRB3 GLI2 CXCR6 S100B ARID3A CCL20 SPATA31A3 KISS1R TAP1 PDGFB MXRA7 FASLG LZTR1 GAD2 SELL EPHA5 GNG7 ETS2 DYRK2 UBD CCL13 RASGRP2 ARID1A TRAFD1 ADAM8 IFITM3 ACKR5 RYR3 NOC2L PFN1 MCM5 LAIR1 CEP170B KCNJ12 CD8A SMC2 RHOH RASAL1 DUSP4 ATXN2L IL36R CXCL9 ING2 BRCC3 JPH3 ZIC2 GAGE12F RIMS1 DOP1B ALOX5 LTB RUBCN PLEKHO1 PPP4C FGF22 KIR2DL3 SIRT7 LY96 CCNE2 DGKD LAT2 GZMA IGF2BP3 RHCE H3C10 C3AR1 P2RX5 PPP1CA CD2AP C4A UTP3 ZNF365 CYTH4 LRP1 CHTF18 CYP2A13 ADAM19 GIMAP5 CCDC88C SASH3 MUC20 SIT1 ZXDA FAM156A JAK3 CES1 REC8 ARRDC2 CCNB2 TRPV2 PIK3CD EGR1 PDLIM7 MARCKS PKMYT1 ZNF248 ZNF608 STAT6 CXCR5 MAPK8IP1 CEP68 EEIG1 CD247 SRRT GRM3 FCGR3A TSSK2 ATAD2 PLA2G2D CLIP2 HLA-E PARP12 ABI3 MAP3K14 PLEKHA6 WNT1 UCP2 CENPM SIPA1 ZNF800 LDLR MAP2K2 MALL IL10RB CPNE4 HLA-G DOK1 HLA-C SNRPB INPP5D TMEM63A CD68 SPG21 LSR IL18 ACRV1 MVP TNFRSF6B ANKRD36B RAB4B CDC6 KCNK6 CRX ENO1 C1QL1 MAP2K6 CPAP SALL1 TIMP1 BRME1 GATA2 LEFTY2 CAPN11 CCL21 OGFR VPS41 NCAM1 CXCR2 CCNA2 CASP3 VCAM1 PSMB8 FLRT3 CCL19 GRIP1 ABL1 TPP1 BCL3 JRK PCK2 NAGPA TGFB1 EXOC6 CHMP1A IL23A ABCA7 RNF19B TNFRSF1B PRELID1 TYROBP SLC7A2 EPHB2 VOPP1 HEATR5A ZBTB25 GJC2 HLA-DMB CORO1A MMP9 FAM20A UBA1 CSNK1G1 BPIFA1 CYP2F1 CTSS TREX1 IRF9 SULT1A3 HLX LRP3 CCDC9 SAR1A SYCP1 CELF2 COL28A1 LRRC23 CCL18 PCDHGA12 GRIN1 LTN1 ACTG1 CDKL5 MFNG HLA-DQB1 ZAP70 CFP IAH1 FMNL3 WAS MYOD1 UGT1A10 STAT4 CDC25A ADAM12 ATF5 TSPAN5 EIF4E2 TNFSF18 DOC2B TCF3 SEMA4A CIMAP1D BRF1 IKBKE
